Gene lists read by software from the paper's tables and supplementary files (Rummagene). Names were converted to human gene symbols, whatever the organism studied; row order is not kept.

Genes (15): CTSD, BCL2L12, TMBIM4, CCL18, MMP2, BNIP2, IGFBP4, VEGFB, HSP90B1, CCL2, CFL1, NAP1L4, PTGES, IDO1, IGFBP6
Column: ijms-23-07384.nxml--Gene_Symbol
Caption: analysis also showed that LIN28A interacts with four significantly down-regulated RNAs (Figure 6D and **Table 3**)  Network analysis of all seven significantly down-regulated miRs (miR and genes). Analysis was done with MIENTURNET and miRTarBase, setting “strong evidence categories”, 0.05 as a threshold for the adjusted p-value (FDR). Transcripts from genes in red were found to be significantly upregulated after hypoxic pretreatment (Supplementary Table S2)SOCS1IL13COPS8COPS6GPS1BMP4IGF1AGO1NEUROG1IL2AURKB

Genes (15): NKIRAS2, SMO, RAF1, BMPR1B, BAK1, BMF, ERBB3, GLI1, EIF4EBP1, NTRK3, LIN28A, AKT1, ERBB2, VDR, HMGA2
Column: ijms-23-07384.nxml--hsa-miR-125b-5p

Genes (16): IRF4, TBC1D1, PIGF, PRKRA, MCL1, TP53INP1, ARID3B, IGF2, FGFR2, PPP1CA, TNFAIP3, BCL2, SMAD4, STAT3, PRDM1, LIN28B
Column: ijms-23-07384.nxml--hsa-let-7a-5p

Genes (15): PCTP, GSS, E2F2, IKZF3, MUC1, ARID3A, NES, MXD1, HK2, MMP13, CEBPA, MAPK14, EPO, IL6R, PIAS3
Column: ijms-23-07384.nxml--hsa-miR-125a-5p

Genes (14): MEGF9, CSNK2A1, AHRR, SEMA4C, MAN1B1, MAP3K11, ENPEP, SCNN1A, CCNJ, SIRT7, VPS51, ICAM2, TET2, MMP26
Column: ijms-23-07384.nxml--hsa-miR-26a-5p

Genes (11): ANGPT2, FES, EGFR, DRAM2, JAK2, ALOX5, CDKN2D, SFRP5, PTH1R, LIFR, IGF1R
Column: ijms-23-07384.nxml--hsa-let-7e-5p

Genes (11): TRIM71, NR1I2, UHRF2, NF2, PRDM1, HMGA2, NRAS, IGF2, NKIRAS2, MYC, VDR
Column: ijms-23-07384.nxml--hsa-let-7f-5p

Genes (12): RRM2, AGO1, IGF2BP1, MPL, IL6, CCR7, E2F2, EZH2, LIN28A, EGFR, CASP9, CDKN1A
Column: ijms-23-07384.nxml--hsa-let-7i-5p

Genes (10): ARG2, TNFRSF10B, STAT3, TGFBR3, TNFAIP3, AURKB, WNT1, PARP1, RAB40C, LIN28B
Column: ijms-23-07384.nxml--Unnamed_7

Genes (16): ARID3B, ERBB3, BAK1, HK2, LIN28A, EIF4EBP1, NTRK3, ERBB2, BCL2, LIFR, SMAD4, TNFAIP3, CDKN1A, CD34, EGFR, MMP11
Column: ijms-23-07384.nxml--Unnamed_8

Genes (14): MCL1, CLEC5A, ESRRA, PIK3CG, MAPK14, VPS51, GALNT14, EDN1, ARID3A, RAF1, STAT3, AKT1, SIRT7, JAK2
Column: ijms-23-07384.nxml--Unnamed_9

Genes (14): NOS2, GDAP1, IL6, MCL1, HMGA2, LIN28B, AMACR, CDK8, EZH2, TUT4, MYC, HGF, CCNE1, SMAD4
Column: ijms-23-07384.nxml--Unnamed_10

Genes (14): E2F2, TDG, ST3GAL6, IGF1, PLOD2, PIK3C2A, PHB1, NRAS, PIK3CG, PTPN13, TET2, LARP1, FUT8, TRPC6
Column: ijms-23-07384.nxml--Unnamed_11

Genes (15): ARID3A, MPL, HMGA2, AGO1, LIN28A, IGF1R, EZH2, SMC1A, AURKB, TNFAIP3, IGF1, TNFRSF10B, WNT1, CCND1, EIF3J
Column: ijms-23-07384.nxml--Unnamed_12

Genes (12): CCL7, GPS1, CYP19A1, MPL, AGO1, IL6, CCND1, POSTN, KLK6, IL13, DYRK2, PRDM1
Column: ijms-23-07384.nxml--Unnamed_13

Genes (9): SOCS1, IL13, NEUROG1, IL2, AURKB, BMP4, IGF1, AGO1, GPS1
Column: ijms-23-07384.nxml--Unnamed_14

Paper: PMC9266528
